Paper: PMC4922570
Gene lists read by software from the paper's tables and supplementary files (Rummagene). Names were converted to human gene symbols, whatever the organism studied; row order is not kept.

Column: pone.0158033.s005.xlsx-Gene_Name_and_UniProtKB_ID-Gene_Name
Caption: members of P4- (ATP8A1, ATP8B1, ATP9A, ATP11A, ATP11C) and P5- (ATP13A1) ATPases (S2 and **S4**)  Summary of proteins specifically discussed in this study.For all proteins, both the generic names as well as the UniProt entries are given.(XLSX)  Click here for additional data file
Genes (13): ABCG8 RAB7A ATP9B ABCB4 ATP11A ABCG5 ATP8A1 ATP2A2 ABCB11 ATP9A UGT2B10 ATP11C ATP13A1

Column: pone.0158033.s002.xlsx-Supplementary_Table_1-Unnamed_1
Caption: chemicals used were purchased from Sigma Aldrich (Switzerland) unless otherwise indicated. All the primers (**S1 Table**)  Primers used for mRNA expression studies(XLSX)  Click here for additional data file
Genes (6): ATP8B1 ATP11A ATP8A1 ATP9A ATP11C ATP13A1
